Paper: PMC10961362
Gene lists read by software from the paper's tables and supplementary files (Rummagene). Names were converted to human gene symbols, whatever the organism studied; row order is not kept.

Column: fphar-15-1349203.nxml-TABLE_3-Gene
Genes (14): CYP4F2, CYP2C19, CYP3A4, CYP2B6, UGT1A1, DPYD, TPMT, CYP2D6, G6PD, CYP3A5, CYP2C8, NUDT15, CYP2C9, SLCO1B1

Column: Table1.DOCX-0-Associated_gene
Genes (20): CYP2C19, G6PD, CYP2C9, RYR1, UGT1A1, CYP2D6, VKORC1, TPMT, IFNL3, DPYD, CYP3A4, CYP2C8, NUDT15, ABCG2, SLCO1B1, CYP2B6, CYP3A5, CACNA1S, CFTR, CYP4F2

Column: Table2.docx-0-Gene
Genes (22): IFNL3, TPMT, CYP2C8, ABCG2, RYR1, CYP2C18, DPYD, CYP2C9, COMT, OPRM1, CYP3A5, CYP2B6, VKORC1, CYP4F2, CYP3A4, G6PD, CYP1A2, SLCO1B1, CYP2C19, UGT1A1, CFTR, NUDT15
